Gene lists read by software from the paper's tables and supplementary files (Rummagene). Names were converted to human gene symbols, whatever the organism studied; row order is not kept.

Genes (20): DLX2, AHSP, GABBR1, CASP8, PLXNA2, POU3F4, SEMA4C, NEFM, PDCD10, PLXNA3, IL6, DLX1, DLX5, GPC2, CELSR3, MECP2, BNIP3, CAV1, APOLD1, NAV1
Column: v1.xml-Table_1-Gene

Paper: PMC3285385
